Paper: PMC10948870
Gene lists read by software from the paper's tables and supplementary files (Rummagene). Names were converted to human gene symbols, whatever the organism studied; row order is not kept.

Column: 41598_2024_Article_57247.nxml-Table_2-Peptides; 41598_2024_57247_MOESM1_ESM.docx-3-Antioxidant
Genes (7): GP2, CD36, GP5, GP9, GTPBP1, S100A10, GP6
